Paper: PMC11305224
Gene lists read by software from the paper's tables and supplementary files (Rummagene). Names were converted to human gene symbols, whatever the organism studied; row order is not kept.

Column: mmc2.xlsx-Entire_Gold_Standard_list-Unnamed_3
Genes (170): DEFB107A, KRTAP23-1, TMSB15A, MTLN, PNRC2, KRTAP8-1, KRTAP20-2, LOC128071544, CHD9NB, DEFB123, MT1G, TMSB15B, SLN, DEFB131A, KRTAP20-1, LOC128092253, TOMM5, SMIM3, MISFA, STATH, DEFB131B, MT1F, DEFB134, GNG7, MT1B, GNG13, IGIP, RPL41, CCDC179, HILPDA, SMIM43, ETDB, TEX53, STMP1, PRCD, UQCC5, LOC128031836, LOC102723553, SMIM10L1, DEFB107B, ETDC, ATP5MJ, STRIT1, KRTAP19-7, PCP4, KRTAP6-2, HTN1, LOC128092248, LOC128092250, COX8A, APELA, KRTAP20-4, ATP5F1E, LOC128092251, KRTAP21-3, KRTAP20-3, LOC128092246, POLR2K, RPL38, UQCR10, NDUFB1, DEFB103B, HRURF, C12orf75, ATP5ME, SERP1, RPS28, LOC128092247, ATP5MK, NREP, SERF1A, LOC128125816, SMIM30, TOMM7, ERLN, LENEP, SMIM20, MIURF, DEFB106B, LASP1NB, SMIM38, CTXND2, KRTAP22-1, TMSB10, PCP4L1, KRTAP22-2, SMIM45, COX17, TMSB15C, SMIM47, MT1X, TZMP1, LOC128031832, CMC4, MT4, MT1A, BBIP1, DEFB4A, GNG8, LOC128125814, LOC128031835, MRPL33, RPS29, TMA7, UQCR11, LOC128706665, SERP2, AKAIN1, NOP10, COX14, DEFB114, ETDA, MT1E, KRTAP19-8, SMIM10L3, DEFB110, NBDY, LOC128125817, MT2A, RPL39L, MRLN, HTN3, KRTAP19-2, SEM1, TMSB4Y, TNP1, PMAIP1, SMIM11, MT1HL1, GNGT2, OST4, GNG10, MT1H, COPS9, CTXND1, NDUFA1, DEFB4B, RPL39, CD52, LOC128092249, ZNF593OS, POLR2L, LOC128031833, PIGBOS1, COX7C, SMCO4, LOC128706666, TMSB4X, MT1M, SEC61G, PRM1, DEFB103A, SERF1B, LOC128125818, BLACAT1, PLN, TUNAR, MT3, LOC128125822, KRTAP19-6, GNG5, LOC128031837, SVBP, TMA7B, SMKR1, DEFB1, DEFB106A, SMIM39, LOC128071545, ARLN

Column: mmc2.xlsx-Entire_Gold_Standard_list-Unnamed_4
Genes (139): TMSB15B, HTN3, TNP1, DEFB107B, APELA, DEFB106B, ATP5MK, DEFB131B, MT1B, DEFB134, OST4, RPL41, ETDC, MT1G, MRPL33, MT3, SEM1, DEFB4B, GNG10, NREP, CTXND2, KRTAP23-1, RPL39, ATP5MJ, KRTAP19-2, DEFB103A, SMIM38, LENEP, PRM1, TOMM5, MT1F, SMIM30, CD52, HILPDA, KRTAP20-4, SMIM20, HTN1, CCDC179, BBIP1, CMC4, DEFB114, C12orf75, MT1E, KRTAP20-3, DEFB106A, COX7C, IGIP, SVBP, KRTAP20-2, SMIM10L1, MT2A, PRCD, TMSB4Y, NBDY, COX17, MTLN, KRTAP20-1, KRTAP21-3, MT1HL1, STATH, SMIM3, TMSB10, KRTAP19-6, DEFB107A, TMSB15A, POLR2K, PMAIP1, PNRC2, SMCO4, CTXND1, DEFB131A, KRTAP19-8, TOMM7, GNG5, KRTAP8-1, GNG8, STMP1, TMA7, PCP4L1, GNGT2, KRTAP22-2, SLN, SERP1, SERF1A, MT1X, RPS28, RPL38, NDUFA1, MRLN, MT1H, KRTAP19-7, COPS9, MT1A, NDUFB1, DEFB103B, ERLN, GNG13, TMSB4X, TUNAR, MT4, DEFB123, COX8A, ARLN, DEFB110, SERP2, POLR2L, MT-ATP8, RPS29, GNG7, MT1M, ETDB, UQCC5, STRIT1, SEC61G, MISFA, DEFB4A, ATP5ME, PIGBOS1, DEFB1, UQCR10, BLACAT1, TEX53, SERF1B, PLN, UQCR11, KRTAP6-2, RPL39L, TZMP1, SMIM43, ETDA, KRTAP22-1, COX14, PCP4, SMKR1, ATP5F1E, NOP10, SMIM39, AKAIN1, SMIM11

Column: mmc2.xlsx-Gold_Standards-Unnamed_3
Genes (138): DEFB107A, TOMM5, COPS9, COX14, DEFB110, MTLN, ZNF593OS, POLR2L, PCP4, TEX53, SEM1, KRTAP19-8, ATP5ME, IGIP, LOC128092253, CD52, PRM1, LOC128092250, RPL39L, SMIM30, PLN, SMIM39, RPS28, HILPDA, HTN3, PCP4L1, SERF1B, DEFB134, TMA7, SMIM38, STMP1, ERLN, SERP1, KRTAP8-1, ETDA, PIGBOS1, MT1A, CCDC179, TMA7B, LOC128125816, SMIM10L1, SMIM47, BLACAT1, LOC128125817, MISFA, SERF1A, DEFB1, ATP5MK, LENEP, SMIM3, LOC128125814, TZMP1, LOC128092249, UQCR10, NDUFA1, NREP, LOC128031832, RPL41, LOC128031836, CMC4, OST4, KRTAP23-1, CTXND2, MRPL33, SLN, SMIM11, ETDC, BBIP1, LASP1NB, RPL38, DEFB106A, LOC128092248, RPL39, NBDY, COX7C, RPS29, SMIM20, DEFB123, TNP1, DEFB103B, DEFB114, KRTAP22-2, SEC61G, LOC128125822, TUNAR, LOC128071544, KRTAP20-1, SVBP, KRTAP21-3, PMAIP1, STATH, LOC128031833, LOC128706666, TOMM7, SERP2, GNG5, ATP5MJ, STRIT1, CHD9NB, AKAIN1, SMIM45, PNRC2, ARLN, HTN1, UQCC5, CTXND1, DEFB131A, MIURF, KRTAP6-2, APELA, TMSB4Y, SMIM43, LOC102723553, MRLN, NDUFB1, LOC128092246, PRCD, LOC128092247, LOC128071545, LOC128031837, SMCO4, SMKR1, LOC128125818, C12orf75, NOP10, LOC128706665, DEFB4B, UQCR11, ATP5F1E, SMIM10L3, POLR2K, LOC128031835, LOC128092251, ETDB, COX17, KRTAP22-1, HRURF, COX8A

Column: mmc2.xlsx-Gold_Standards-Unnamed_4
Genes (110): DEFB106A, MISFA, SVBP, SERP1, SMIM20, SMIM30, MTLN, LASP1NB, KRTAP20-1, DEFB134, CTXND2, TMSB4Y, SMIM10L1, RPL39, KRTAP22-1, ERLN, ATP5MJ, CMC4, STRIT1, TNP1, TOMM7, PRM1, SEM1, DEFB123, DEFB1, KRTAP19-8, TZMP1, TEX53, DEFB103B, MRLN, ETDC, RPS29, PLN, APELA, STMP1, ETDA, KRTAP21-3, RPL38, SERF1A, BBIP1, SMIM3, PCP4L1, HTN3, PRCD, TOMM5, CTXND1, CD52, KRTAP22-2, OST4, COX7C, MT-ATP8, NREP, UQCR11, PMAIP1, SERF1B, BLACAT1, TUNAR, COX8A, DEFB110, DEFB4B, IGIP, COX14, C12orf75, COPS9, RPL41, AKAIN1, NDUFA1, SMIM43, LENEP, SMIM38, NDUFB1, POLR2L, STATH, GNG5, SMIM11, ATP5F1E, HILPDA, DEFB107A, UQCR10, NBDY, ETDB, KRTAP23-1, MT1A, KRTAP8-1, RPL39L, HTN1, DEFB131A, SLN, PCP4, KRTAP6-2, SMIM45, ARLN, SERP2, SEC61G, COX17, TMA7, SMKR1, SMIM39, ATP5ME, NOP10, ATP5MK, RPS28, POLR2K, DEFB114, PNRC2, MRPL33, CCDC179, PIGBOS1, UQCC5, SMCO4

Column: mmc2.xlsx-Excluded_from_Gold_Stds-Unnamed_3
Genes (33): GNG8, GNGT2, GNG7, MT1X, MT2A, TMSB4X, MT1HL1, GNG13, DEFB4A, MT3, MT1M, KRTAP19-2, TMSB15B, DEFB110, MT1E, KRTAP20-3, DEFB103A, DEFB106B, TMSB15A, DEFB107B, GNG10, DEFB131B, MT1G, TMSB10, MT4, KRTAP19-6, TMSB15C, KRTAP20-2, MT1H, MT1F, MT1B, KRTAP19-7, KRTAP20-4

Column: mmc2.xlsx-Excluded_from_Gold_Stds-Unnamed_4
Genes (32): MT2A, MT1F, MT3, KRTAP20-4, KRTAP20-2, DEFB4A, TMSB10, TMSB15A, MT1G, DEFB110, MT4, GNGT2, KRTAP19-6, DEFB131B, DEFB106B, MT1HL1, KRTAP19-7, GNG10, GNG8, TMSB15B, KRTAP20-3, DEFB107B, MT1B, GNG7, MT1M, MT1H, DEFB103A, GNG13, MT1X, MT1E, KRTAP19-2, TMSB4X

Column: mmc2.xlsx-Negative_Controls-Unnamed_4
Genes (136): CPB1, NONO, TESPA1, PABIR2, NR3C1, JAML, FLRT1, SLC4A2, ZNF473, ZNF142, BAK1, TRAK1, POR, PTPRQ, NGF, HNRNPA1, PLCH1, SLC38A4, RNF182, MTFR1L, FUT8, AMOTL2, DOC2A, DENND2B, SLC35A4, MAP3K19, RFX5, XPOT, CNRIP1, SEMA6A, CPNE4, CDIPT, GRXCR1, LRRC17, PIANP, YPEL4, SORBS3, PSEN1, ZEB2, ARPP19, NHLH2, SOCS2, KRT15, P2RY2, DNAJA2, PEAK1, PRL, PCSK7, DUSP18, BPIFA3, GPR156, SEMA4D, LINGO1, TMEM139, SLA, WRAP53, CLN3, TMEM63C, ZBED5, AHI1, ALK, CSGALNACT1, SLC25A40, INSYN2B, PLEKHA6, PLEKHG1, S1PR3, DDAH2, PARP3, C1S, GAL3ST1, MAPK10, NDST1, PPFIBP2, MYO1A, ABCA3, TFCP2, STK33, MKRN1, MPI, KLC2, SYTL1, LRRN2, ZCCHC7, HNRNPH1, NABP2, VPS13D, SERPINA7, DICER1, ZC2HC1C, FGF1, BACH2, CSNK2A1, PLD3, MACF1, MOB3C, USP47, USP19, TXNL1, SPTBN2, GJD3, USP16, ONECUT1, IP6K3, ST3GAL2, TUBG2, ASGR1, ARAP1, PCED1B, CNPY4, MTCL2, ARHGAP24, ARPP21, MEGF8, TFEB, ITGB8, EIF4G2, CHRM5, PCNX4, ADAMDEC1, LRRC4C, RNF8, UNC13B, BCAT2, DHDDS, FAM131B, HBS1L, APH1A, SORBS2, LRRN3, COLGALT2, C2orf42, ARMCX5, BBS9, WSCD2, GJB1

Column: mmc2.xlsx-Negative_Controls-Unnamed_5
Genes (137): SORBS3, CHRM5, CSNK2A1, ARMCX5, MTFR1L, MEGF8, ARAP1, CNPY4, DOC2A, LRRN3, RNF182, CNRIP1, C1S, PLEKHG1, SYTL1, BCAT2, GJD3, DICER1, SLA, VPS13D, MAPK10, YPEL4, PABIR2, GAL3ST1, ASGR1, NDST1, DHDDS, RNF8, CLN3, KLC2, MPI, ZC2HC1C, TUBG2, JAML, LRRC17, ARPP19, ALK, ABCA3, FUT8, MYO18A, S1PR3, LRRN2, LINGO1, PLEKHA6, AMOTL2, ZBED5, CPB1, NONO, BBS9, PRL, ST3GAL2, USP16, RFX5, BAK1, USP19, APH1A, PIANP, EIF4G2, NHLH2, SOCS2, SEMA4D, TFEB, TRAK1, DNAJA2, NR3C1, P2RY2, DUSP18, MOB3C, SPTBN2, STK33, TXNL1, IP6K3, MACF1, ZEB2, MTCL2, SLC38A4, CDIPT, GJB1, FAM131B, HNRNPA1, WSCD2, FLRT1, PLCH1, ADAMDEC1, ZCCHC7, KRT15, MAP3K19, C2orf42, POR, NGF, HBS1L, PEAK1, PCED1B, PTPRQ, NABP2, DDAH2, PARP3, PPFIBP2, ARHGAP24, SLC4A2, XPOT, TMEM139, ITGB8, BACH2, BPIFA3, GRXCR1, AHI1, LRRC4C, MYO1A, USP47, PCNX4, FGF1, TMEM63C, ZNF473, PCSK7, INSYN2B, CSGALNACT1, TESPA1, CPNE4, ONECUT1, TFCP2, HNRNPH1, SLC35A4, ZNF142, UNC13B, SEMA6A, PSEN1, WRAP53, GPR156, SERPINA7, SLC25A40, ARPP21, COLGALT2, SORBS2, PLD3, DENND2B, MKRN1

Column: mmc2.xlsx-GWAS-GeneName
Genes (66): TMSB4X, COPS9, SMIM10L1, SEM1, CD52, COX14, DEFB4B, CTXND2, UQCR10, AKAIN1, SEC61G, OST4, SMCO4, C12orf75, GNG13, PRCD, NBDY, IGIP, GNG7, BLACAT1, COX17, SERP1, SMIM20, KRTAP21-3, SMKR1, TUNAR, CTXND1, PRM1, DEFB131A, RPL39L, TOMM5, STMP1, LENEP, APELA, MT1G, RPL41, TOMM7, DEFB134, PCP4L1, GNGT2, SMIM45, UQCC5, ATP5MJ, KRTAP20-3, NREP, DEFB1, HTN1, TMA7, ATP5MK, KRTAP19-8, SMIM3, POLR2K, MT1F, BBIP1, MRLN, GNG5, MT1H, TEX53, KRTAP8-1, NDUFB1, RPL38, TNP1, POLR2L, ATP5F1E, TZMP1, MRPL33

Column: mmc2.xlsx-GWAS-gene
Genes (8): UQCC5, CD52, BBIP1, PRM1, COX17, DEFB4B, SMCO4, GNGT2

Column: mmc2.xlsx-OMIM-GeneName
Genes (13): COX8A, COX14, ATP5F1E, RPS28, PRCD, NDUFA1, MT-ATP8, ATP5MK, NOP10, PLN, HTN3, RPS29, BBIP1
